Paper: PMC11100568
Gene lists read by software from the paper's tables and supplementary files (Rummagene). Names were converted to human gene symbols, whatever the organism studied; row order is not kept.

Column: sciadv.adj5942_sm.pdf-4-RORA_PPP2R5B
Genes (56): ABCB11, AGK, AGT, BBS2, CAMKK2, CASP3, CAT, CCR5, CD36, CD48, CXCL10, CYP7A1, DDIT4, E2F1, EHHADH, EIF6, EPAS1, F8, FABP4, FBXO42, GBP2, GLDC, GPX7, GSTP1, HEMK2, IFIT3, IMPDH1, IRF7, KLF2, LEPR, LMNA, LPIN1, LRP6, LZTFL1, MAP3K5, MAPK13, MDM2, METTL3, MFSD2A, NR1H3, NRIP1, PAQR3, PDE4C, PDE7B, PDK2, PPARA, PPARGC1A, RALB, RICTOR, SIRPA, SLC2A1, STAT3, STEAP2, TIMD4, TLR2, VSIG4

Column: sciadv.adj5942_sm.pdf-4-IL1B
Genes (52): AGT, ATF6, ATXN1, BCL2L12, BHLHE40, CAT, CD36, CDC14B, CEBPB, CHD7, CKS1B, CPEB1, CUL7, DMPK, DUSP1, E2F1, E2F6, EIF4EBP1, ERCC5, ERN1, FGFR2, GABARAPL2, HMOX1, IER2, KRAS, LIG1, LIN52, LIN9, LMNA, MAP3K3, MAP3K5, NBN, NCF1, NCOA4, NUDT1, NUDT16L1, NUP62, PATZ1, POLDIP2, PPARD, RASSF1, RASSF5, RELA, SMARCAL1, SPRY4, TBPL1, TERT, TM4SF1, TPR, UBC, YEATS4, ZEB2

Column: sciadv.adj5942_sm.pdf-4-IL1B_1
Genes (67): ABCA1, ABCA5, ABCD2, ABHD6, ACOT2, ACSL3, ACSL4, AGT, AKAP13, ANGPTL4, APOBEC1, APOF, ARNT, AVPR1A, CBR4, CCL5, CD36, CEBPB, CS, CYP1A2, CYP46A1, DBP, EHHADH, EIF6, ELOVL2, ERLIN2, FABP4, FADD, FOXO3, GM2A, GPC1, GSTP1, HMOX2, KCNJ8, LEPR, LIMK1, LIPE, LPIN1, LTC4S, MAP3K14, MAP3K5, MDH2, MFSD2A, MYC, NCF1, NPC1, ORAI1, PCTP, PDK4, PLEKHA8, PLSCR1, PMP22, PPARD, PPARGC1A, PPCS, RELA, SGMS1, SIGIRR, SLC13A3, SLC25A17, SLC45A3, SLCO2A1, SNCA, STARD3, TLR2, TRIAP1, TSKU
